Gene lists read by software from the paper's tables and supplementary files (Rummagene). Names were converted to human gene symbols, whatever the organism studied; row order is not kept.

Genes (44): CD2 CPA3 KIR2DL1 CD68 IL17A GATA3 TPSB2 CD163 CD8A KIR3DL1 TPSAB1 HLA-DPB1 HLA-DQB1 KIR3DL2 IL10 KIR2DL3 CD3D KIR3DL3 STAT3 CCR8 IL13 CCR7 HDC STAT5B CCL2 FOXP3 CD3E CD79A IL21 HLA-DRA CD86 KIR2DL4 CD8B CTLA4 VSIG4 STAT4 IRF5 STAT5A STAT6 CD27 LAG3 MS4A4A CD19 KIR2DS4
Column: DataSheet_1.docx-0-Gene
Caption: attributed to the transformation of normal hepatocytes to cancer cells ( Figure 1C , **Figure S1**)  Click here for additional data file

Paper: PMC7820679
